Paper: PMC11005038
Gene lists read by software from the paper's tables and supplementary files (Rummagene). Names were converted to human gene symbols, whatever the organism studied; row order is not kept.

Column: ci3c00945.nxml-Table_1-Acronym
Genes (6): ABCG2, ABCC3, ABCB11, SLCO1B1, ABCC4, SLCO1B3
